Gene lists read by software from the paper's tables and supplementary files (Rummagene). Names were converted to human gene symbols, whatever the organism studied; row order is not kept.

Genes (14): RPS15, RPS16, RPS17, RPS18, RPS19, RPS20, RPS21, RPS23, RPS24, RPS25, RPS26, RPS27, RPS28, RPS29
Column: 41598_2022_8998_MOESM5_ESM.xlsx-content-Unnamed_0
Caption: We tested 409,**5**  Supplementary Information 5

Genes (39): ADCY4, ADCY9, CCDC13, CCDC6, CDIN1, CLSTN3, CYP27B1, EPHB3, FAF1, FRMD4A, GAK, GPR142, GSK3A, H2AC13, HINT3, INPP5A, IPO11, KCNG4, KLK13, LRP5, MANBA, MYO15A, NR1D1, OSBPL1A, PDGFB, PLA2G4A, PMEPA1, PRSS48, PTGDR, RAB3D, RBM20, RIPK4, SLC31A2, SNX29, SYNJ2, TAP1, TMEM132D, TPP2, ZNF570
Column: 41598_2022_8998_MOESM5_ESM.xlsx-S17-Unnamed_3
Caption: We tested 409,**5**  Supplementary Information 5

Genes (42): ADCY4, AHRR, CCDC13, CCDC6, CDIN1, CLSTN3, CYP27B1, CYRIA, DCDC1, DOCK1, FAF1, FUBP1, GAK, GSK3A, H2AC13, HELT, HINT3, INPP5A, IPO11, KLK13, LRP5, MANBA, MEGF11, MYO15A, NR1D1, OSBPL1A, PDGFB, PITPNA, PLA2G4A, PMEPA1, RBM20, SLC31A2, SNX29, SRCIN1, SUGP1, SYNJ2, TAP1, TENT5B, TMEM132D, TPP2, USP22, ZNF570
Column: 41598_2022_8998_MOESM5_ESM.xlsx-S18-Unnamed_3
Caption: We tested 409,**5**  Supplementary Information 5

Genes (43): ADGRA1, ANKRD11, ANKRD52, ATAD3B, BRAT1, BTBD10, CES4A, COL14A1, DENND2C, DENND3, DLC1, EBF1, ESPN, FBXL2, GRB10, HDAC4, HOXA6, HTR5A, IL18RAP, KIF5C, LHCGR, MARK4, MEIS1, MRPS9, MTHFD1L, NR2F1, PPP1R14C, PTGR3, RORA, RTTN, SERF2, SGPP2, SLIT1, SPATA6, TAC3, TEAD1, TRABD, UBE2Z, VAMP4, ZDHHC22, ZNF100, ZNF329, ZNF516
Column: 41598_2022_8998_MOESM5_ESM.xlsx-S19-Unnamed_3
Caption: We tested 409,**5**  Supplementary Information 5

Genes (45): ADGRA1, ANKRD52, ARHGEF5, ATAD3B, ATP1B3, BRAT1, BTBD10, CAV1, CDO1, CES4A, DENND2C, DENND3, DLC1, EBF1, ESPN, GPR4, HDAC4, HOXD1, KNDC1, MARK4, MEIS1, MTHFD1L, NR2F1, PCDHB9, PIGU, PLIN5, PLXNA4, RORA, RRP36, RTTN, SAMD5, SERF2, SLC25A29, SLC45A1, SLIT1, SMURF2, STMN2, TAC3, TCEANC2, TEAD1, UBE2Z, ZDHHC22, ZNF100, ZNF329, ZNF516
Column: 41598_2022_8998_MOESM5_ESM.xlsx-S20-Unnamed_3
Caption: We tested 409,**5**  Supplementary Information 5

Genes (49): ARHGAP22, ATP9A, BBS12, BRF1, BUB1, CDC23, COMTD1, COPRS, DIP2C, GALNT13, GAS2L2, GC, GNL1, GPR149, GPS2, ID2, IGIP, LILRA6, LRRC74A, MED13, MPPED1, MYRF, NOP58, NUDT3, PCGF3, PITPNM2, POLR1D, PVALB, RASA3, RFX4, RSBN1, SECTM1, SERAC1, SHC2, SHH, SIDT1, SIX3, SLC5A2, SLIT3, STMN2, TANGO6, TBC1D4, TMEM101, TMEM132B, TMF1, TRIB1, UBR4, VWA7, ZNF470
Column: 41598_2022_8998_MOESM5_ESM.xlsx-S23-Unnamed_3
Caption: We tested 409,**5**  Supplementary Information 5

Genes (45): AASS, ABCA3, ATP9A, COMTD1, CRIP3, DIP2C, EDEM3, FBXO39, FCGBP, FUCA1, FURIN, GBP6, GLI4, GPR149, GTPBP4, LGR6, MYOM2, NUDT3, NXPH4, PARVA, PCGF3, PITPNM2, PITRM1, PLD5, PVALB, RGS2, RNF4, RXFP3, SACK1H, SECISBP2, SHC2, SHOC2, SIDT1, SIX3, SLC5A2, SLIT3, STMN2, SUN2, TMEM132B, TNF, UBR4, VWA7, WNT8B, ZNF470, ZNF793
Column: 41598_2022_8998_MOESM5_ESM.xlsx-S24-Unnamed_3
Caption: We tested 409,**5**  Supplementary Information 5

Genes (53): ADAM17, ALDH2, ALX4, ATP6V1B2, B4GALNT3, BAHCC1, CALCOCO2, CAPN12, CAPZB, CC2D1B, CCDC167, CKAP4, CNTNAP1, COMMD2, COX7C, DDX55, DLGAP4, EPB41L3, ERO1B, FAM20C, FAR1, FBRSL1, FBXO6, GALNT6, GFER, GMEB2, GNG7, HEATR6, HMGN1, HS1BP3, HS6ST1, IQSEC1, KLF5, KLHDC10, LDLR, MRC2, MYO1E, NMRAL1, NTSR1, OBSL1, POLR2E, RFC1, RFTN2, RUBCNL, SBSPON, SEMA3F, SMCO4, TMEM192, TWF2, UNC119B, ZNF256, ZNF543, ZNF843
Column: 41598_2022_8998_MOESM6_ESM.xlsx-S6-Unnamed_3
Caption: at any time point (Bonferroni adjusted P < 0.05; Supplementary Fig. 9e–l, Supplementary Tables **19**)  Supplementary Information 6

Genes (54): ADAM17, AGPAT5, ALX4, ATP6V1B2, BAHCC1, BRAT1, CALCOCO2, CAPN12, CBL, CC2D1B, CKAP4, CNTNAP1, COX7C, DLGAP4, DTD1, ERO1B, FAM20C, FBRSL1, FBXO6, FGF18, FSCN1, GALNT6, HEATR6, HMGN1, HS1BP3, IBSP, IQSEC1, KIFC1, KLF5, KLHDC10, MRC2, MYO1E, NMRAL1, NTSR1, PGAM1, PLEKHH2, POLR2E, PPP4R3A, PRKCH, PSMD6, RFC1, RUBCNL, SBSPON, SLC38A8, SLC9A8, SMCO4, TMEM106A, TP53I13, TRABD, TRMT9B, UNC119B, ZBTB45, ZNF777, ZNF843
Column: 41598_2022_8998_MOESM6_ESM.xlsx-S7-Unnamed_3
Caption: at any time point (Bonferroni adjusted P < 0.05; Supplementary Fig. 9e–l, Supplementary Tables **19**)  Supplementary Information 6

Genes (50): ADAP1, ALX4, ANKRD11, ANO9, ARID5A, ARL14EP, CALCOCO2, CCDC167, CNTNAP1, COX7C, COXFA4L2, DDX10, DLGAP4, DTD1, FARP1, FBXO6, FNDC1, GAPT, GFER, GNA14, GNG7, GZMB, IBSP, KCNJ10, KIFC1, KRT3, LDLR, MAP2K7, MRC2, NR2F6, NTN4, PCBP1, PGAP4, PRSS12, RASGEF1C, RFTN2, RRAGD, SCARB2, SLC6A1, SMAD4, SMCO4, TBC1D16, TBPL1, TMEM63C, TMTC1, TNFSF9, VGLL3, ZNF248, ZNF460, ZNF843
Column: 41598_2022_8998_MOESM6_ESM.xlsx-S8-Unnamed_3
Caption: at any time point (Bonferroni adjusted P < 0.05; Supplementary Fig. 9e–l, Supplementary Tables **19**)  Supplementary Information 6

Genes (52): ALX4, ANKRD11, ANKRD44, ANO9, ARL14EP, CALCOCO2, CAPN12, CENPW, CNTNAP1, COX7C, DDX10, DLGAP4, DTD1, FARP1, FBXO6, FNDC1, GAPT, GFER, GZMB, HDAC4, IBSP, KCNJ10, KIFC1, KRT3, LDLR, MRC2, NR2F6, NTN4, PCBP1, PDE4A, PEX14, PGAP4, PRSS12, RFTN2, RRAGD, RUNX3, SCARB2, SLC6A1, SMAD4, SMCO4, TBC1D16, TBCD, TBPL1, TMEM140, TMEM54, TMEM63C, TNFSF9, VARS1, VAX2, ZNF248, ZNF395, ZNF843
Column: 41598_2022_8998_MOESM6_ESM.xlsx-S9-Unnamed_3
Caption: at any time point (Bonferroni adjusted P < 0.05; Supplementary Fig. 9e–l, Supplementary Tables **19**)  Supplementary Information 6

Genes (9): ATP6V1B2, CKAP4, GALNT6, IAH1, LRRC2, MBD2, NTSR1, RUBCNL, UNC119B
Column: 41598_2022_8998_MOESM6_ESM.xlsx-S12-Unnamed_4
Caption: at any time point (Bonferroni adjusted P < 0.05; Supplementary Fig. 9e–l, Supplementary Tables **19**)  Supplementary Information 6

Paper: PMC8980054
